Paper: PMC6651490
Gene lists read by software from the paper's tables and supplementary files (Rummagene). Names were converted to human gene symbols, whatever the organism studied; row order is not kept.

Column: ijms-20-03284.nxml--Unnamed_7
Caption: As shown in **Table 1**  Phosphoproteomics revealed a cluster of dysregulations (downregulations in blue, upregulations in red color) in factors associated with microtubules and microfilaments. The list also presents signal intensity and coefficient of variance (CV), the phosphorylation site, the peptide sequence around the phosphorylated residue (illustrated by asterisk *), and the peptide count. A selective massive deficit of pT1928 in microtubule-associated protein 1B (MAP1B) and the second strongest deficit of pS3781 in ANK2 as a MAP1B-interactor were documented. These prominent changes clustered with an enrichment of factors that link the cytoskeleton to either the mitochondria or to the plasma membrane signaling apparatus, namely MAP2, EPB41L2 (4.1G), MARK1, MAP1A, KIF1A, RP1, ADD2, CLASP1, and EPB41L1 (4.1N), see Figure 3AProtein NameMAP1BANK2 iso2 + iso3VPS13DMAP2 iso6EPB41L2 iso3DAPK2MARK1VPS13CMAP1AKIF1A iso3RP1ADD2CLASP1 iso3EPB41L1 iso2 + iso4
Genes (8): VPS13D DAPK2 MAP1B MARK1 ADD2 VPS13C MAP1A RP1
